Paper: PMC11258469
Source: Rummagene, which extracts columns of genes from supplementary tables. Genes are given as human symbols even where the study used another organism, and not in the table's order.

Column: ACEL-23-e14161-s001.pdf-0-Gene
Genes (13): SOX9, CCL2, ACAN, GDF15, GAPDH, COL2A1, IGFBP7, TCEAL1, BMP2, COL10A1, MMP13, IL6, RUNX2
